Gene lists read by software from the paper's tables and supplementary files (Rummagene). Names were converted to human gene symbols, whatever the organism studied; row order is not kept.

Genes (15): RNF214, ZPR1, APOA1, PCSK7, CYP4V2, APOA4, TAGLN, APOC3, BUD13, SIK3, APOA5, F11, PAFAH1B2, SIDT2, KLKB1
Column: ddw211.nxml--Gene
Caption: all of which are located either in the broad APOA4 or KLKB1 gene regions (**Table 2**)  Results of gene-based analysisZPR1APOA5APOA4APOC3APOA1APOA1-ASSIK3BUD13PAFAH1B2SIDT2TAGLNLOC100652768PCSK7KLKB1RNF214F11CYP4V2FLJ38576

Paper: PMC5179953
